Paper: PMC12048488
Source: Rummagene, which extracts columns of genes from supplementary tables. Genes are given as human symbols even where the study used another organism, and not in the table's order.

Column: 44320_2025_96_MOESM4_ESM.xlsx-All_Data-Unnamed_3
Genes (1097): PPA1 RELN ACTL6A SNAP25 RPH3A PCLO SUPT5H SYNE1 CCT8 ABLIM1 PRPF8 ARHGAP39 ATP2B1 PTN THBS4 U2AF2 IPO5 CPNE1 CLOCK RPS2 MARK1 TRAF3 NEFM KAT6A RPL22 PRMT1 RPL23A CACNB3 RPS19 SRSF10 SUCLA2 SHISA6 PACS1 HSPA9 ATP1A3 SHISA7 RBBP5 MED27 KCNAB2 SUN2 EIF3M RAD23B SKIC8 PTPMT1 MRPS18B ICE1 INPP5A TMOD2 EIF4A1 ANXA2 MED8 DST DLGAP1 RAN SHANK1 DHX15 SLC1A6 ROGDI HAPLN2 NDUFS1 RPL28 PARD3 ALDH18A1 WDR59 KANK3 SPTB CBLN1 GNB1 LRRC24 CDH2 YARS1 CRTC2 AP2A2 FAM171A2 PABPC1 UNC13C MPRIP FAT2 CREB1 RPL37A ARID1B SORCS2 DAP3 PTK2B PSMC4 RBM8A UPF1 KIAA1217 PYGB YWHAB JPH3 THY1 CTIF FLII DAB2IP BTBD10 RGS7BP ACLY BICRAL F2 CACNG3 PBRM1 HSP90AB1 NDUFV1 GLYR1 AAK1 GRIN2C TUBB4B CA4 RPL26 DOCK7 ARHGAP32 GRID2IP RNPS1 RPL12 AP2M1 SEPTIN7 DGKB BCLAF1 DHX30 ZNF346 DBN1 POLR2I SPTBN1 USP7 PPFIBP2 OGT GNAO1 PRKCB MED15 CRMP1 ATP5F1B CDIPT TJP2 NPTX1 PFN1 GSN CSNK2A1 TPP2 PA2G4 PRPF19 PRRC2C LIN7B TKT PHGDH SRSF1 RARS1 ELAVL3 HPCA PTPRS PGAM1 TCF4 ZNF771 MEF2A CCT4 TUBB2A C2CD2 EFTUD2 NGEF MED7 PFAS HSPG2 TOP1 CAPZA1 RPS8 KCNQ2 FMR1 LRFN2 TUFM PRKAR2B AMPH SEPTIN3 NEURL4 PDHA1 UNC13A DYNLL2 DZANK1 TMOD1 CCAR1 MED4 CACNB4 MED13L GFAP CAMKV GDI2 SYNGAP1 TTC3 MINDY2 MAP4K4 HNRNPM DDX17 BRPF1 CFL1 OTUD4 TCP1 TRIM35 RIMS2 LGALS3BP RBM15 HOMER3 ATP6V1B2 KCNQ5 DSP TRIM9 ATP9A SIPA1L2 RPLP2 SNRNP40 RPL6 MRPS7 EPB41L3 DYNLL1 AP3M2 CACNA2D1 DLGAP3 HNRNPD BEGAIN KCNB1 XRN2 ATP6V1E1 PCDHGA4 RPL10A SMARCA5 AARS1 ZNF638 PSAT1 MED16 BICRA MIF TUBGCP3 EPC2 SRPK2 NCAN DACT3 BRAF NEGR1 KMT2D PIP4K2C TRIM33 KDM6A MAP1A CBLN3 STK4 PGD NDE1 VWA8 PTPN4 CACNA1E STX16 CYFIP2 LSM14A RPL8 THRAP3 CLMN CALCOCO1 PHKG2 CCT3 AP2A1 SLC25A25 GRM5 VCP NCOA5 POLR2G RAPGEF4 PPP2R2A MAPK8IP3 RPS14 H1-2 CTNND2 TAMM41 PFKL DLGAP4 MINK1 RPS24 ATP6V0A1 ILF3 PIP4K2A RPS15A NUMB TENM1 NARS1 DMAP1 MAP2 WNK3 YWHAH DOCK3 ADGRB2 PUS7 VIPAS39 CCDC92 NVL ANKS1B EEF1G ZMIZ1 YLPM1 SYNJ1 GRIN2B RPL11 DPF1 DNAJB11 CTH RIMBP2 AKAP5 RNF6 PLCD3 PELP1 MYBBP1A H1-4 DDX6 GIGYF2 TPM3 ZCCHC8 CIT ARPC1A AHCYL1 ARID1A POLR2H RBFOX3 GNB5 TUBGCP2 MLF2 PAGR1 PDIA4 ATP6V0D1 HSP90AA1 RUFY3 LRRFIP1 RPS16 SQSTM1 CPSF1 AP2B1 RPS23 PGS1 FIP1L1 LETM1 GNB2 MAP2K1 SEC23B MYL12A CAVIN2 DLG4 GNAZ MAMLD1 SORBS1 NOS1 SMARCD3 CCT5 KLHL22 CEP170B MDH2 RPS27 MED12L UBA1 BTBD17 TNR JCAD PPHLN1 CAVIN3 TRA2B EEF1A1 CAPZA2 TUBG1 NEFH CYLD PDK2 SPEG ZC3H18 CTCF TANC2 PSMD6 AMER2 SEPTIN5 SH2B1 SNPH RPAP3 RPS21 DPF2 MAP6D1 SPIRE1 MACF1 CDC42EP1 PLP1 PPP1R9B GRID2 MAP7 PLEC ENPP6 DOCK2 FN1 CSNK2B ADGRL1 CAP1 KCNN3 DCLK1 RPS3 RPL31 DNAJA3 SEPTIN2 SF3A3 CRYZL1 SESTD1 IWS1 GYS1 DTX3L PSMD1 MRPS26 TRRAP RUVBL1 PNPLA6 PAFAH1B1 ADD1 APEX1 RIOX1 CRTC1 SF3A1 PPP2CB DARS1 MAP3K13 UBQLN4 H1-0 SMU1 SUGP2 BMAL1 CERK ARPC3 HERC2 PAF1 ZCCHC17 RUVBL2 PDK3 MAST3 SPATA2L IRF2BPL GRIN1 GLUL RPL38 ACTR3 FOXP2 NOS1AP SFN TPI1 WNK1 H1-3 CTNNA3 PRICKLE2 GLS EIF3CL UBE3C ARF3 RPA1 PPP1R21 EIF4A3 ACTR1B IQSEC2 SRSF4 MTCL2 H2AZ1 EP300 SEPTIN8 EP400 RPS25 TBC1D17 ALDOA NDUFAF4 CACNA1B RPL5 BMPR2 CACNB1 ENO1 LARS1 HADHA SYT2 PPFIA2 SERBP1 ACAN VPS35 WNK2 NDUFA5 PARP9 RPL23 HCFC1 NCAM1 TRIO FKBP4 APC2 GPRASP1 MED23 ZNF207 NCDN PPP1CC KCNS2 STIM1 HSPA5 DIPK2A FBXO41 CTBP1 ISYNA1 SYN2 NDUFAF3 GPAM CAPZB RALYL USP19 TUBA1A SUB1 POLR2C EPB41L2 TUBB SEPTIN6 SEC24A CREBBP SMARCE1 LDHA VPS33B DMD SRM ACIN1 MYO10 ATP6V0C NISCH LZTS1 DCAF10 DLAT RPS13 RPS3A CTTN RPL7A MED17 CCT6A KPNA1 SMARCB1 RAB11FIP2 MED26 SDCBP ATP5PO RGS9 KMT2A ZRANB2 CTPS1 PHKA1 LMNA EPB41L1 ATP1A1 GRIN2A TUBA4A ARPC4 TBC1D5 NCOA6 BUB3 DLG1 NBEA EIF2S3 BAG6 RPL35A ATP6V1H TRA2A COMP KMT2C HMG20A MED1 EIF3H RAB11FIP5 PCNA ATP1A2 STRN MRTFB KCNB2 SLC8A2 GARS1 KCTD16 ERC1 ERC2 CDH15 NIPSNAP2 ASNS RPL10 H1-1 MED25 CAVIN1 H2AC19 H1-5 RBM14 SSRP1 MYH14 PSMD13 MIOS BSN SNU13 SUPT16H PGAM5 SS18L1 CAMSAP3 PYGM POLR2B ELAVL1 ADAM22 SPHKAP SHANK2 RBM39 INA RPL21 PLD1 PIKFYVE CNTNAP1 EIF2S1 JPH1 BASP1 PRKAR1B RPL27A PRKRA COPB1 TLN1 FASN PPFIBP1 RPL3 MYO6 ARHGEF33 SNAP91 HSPA8 AP3B2 LZTS3 HSPA4 PHF14 PSMD11 ASH2L BAZ1B PRDM10 BCR VDAC3 MDH1 ATP5F1C UBAP2L TNKS ERH ACTL6B TRIM46 IARS1 ELP3 FIG4 LRCH2 PEG3 DLD NEFL RPS12 PRRC2B NDUFS8 MAP2K7 ACTC1 CACNA1C HAPLN4 MTREX FRY PKM DCLK2 BCL7B RRBP1 CALM1 RPL9 IMPDH2 RAB14 H3C15 ACTN4 TLK2 PRPS1 AHCY EIF5A SAFB2 RPL7 PRDX1 TARS1 MED14 ADD3 NPM1 SARS1 UNC80 PPP1R35 CYP46A1 MAP3K12 GNL1 YWHAQ ATP5F1A SHANK3 LDHB FAM120C MYCBP2 SCN8A SMARCD2 KCNF1 PTPRZ1 NAP1L1 SEC16A CCT2 SRRM2 UBQLN2 TUBGCP4 H3-5 EIF3D WRNIP1 SHMT2 FBXO10 EDC4 HYOU1 TJP1 EPB41 ZMIZ2 DGKE BCL7A PDHX SYT7 MED22 HSPH1 ATP6V1A STX1B HEXIM1 EIF3K NEDD1 WDR77 ATXN2 C1QBP NTM AFAP1L2 WDR47 HDGFL2 DCTN1 RAPGEF2 FBXL16 CHD2 CAD EIF3F TUBB3 THAP11 ARHGAP33 CAMK2D GRM1 CNOT1 RPL27 TASOR MED24 GRIA2 VAC14 ACTN2 CPNE5 PSMD2 RPL14 PDIA3 MACROH2A1 CLASP2 TUBA8 CNTN1 ATIC ANK2 NEUROD2 NDUFA9 WDR37 RCC2 AP3D1 SORBS2 MED6 VCAN ATP2A2 SMARCC1 CCSAP ABLIM2 LMNB2 MED18 CCNC PDHB MTCH2 KLHL26 ZNF219 EIF3I BAIAP2 NUMA1 RPS28 INPP4A MAP3K5 GPI HSP90B1 EPB41L4B SUPT6H DYNC1H1 MYO18A KIF2A CNKSR2 FECH HAPLN1 RPS9 PSMC3 VDAC2 TOMM70 CROCC FBXW11 REPIN1 PLEKHA6 PI4KA CARS1 ADD2 PCBP1 DGKI LGI1 GSK3B F5 BRD9 SATB1 LAMC1 BAG2 TMEM198 RPS5 DGKH RPL30 RPRD1A PPP3CA CCAR2 RASGRP2 YWHAG LRPPRC CPEB3 NDUFA10 EIF3A LMNB1 MCM2 RIMS1 GNAI2 EEF2 KEAP1 VARS1 KAT6B PIP5K1C RBM12B RPS4X H2AX COPA POLR2A SRRM1 STRAP FARSB ELMO1 DDX41 RPS15 PRDX5 ACTR2 DLG3 CS TCF20 SMARCD1 MYO1D OPA1 PPIA DYNC1LI1 MAGOH CDK19 BRD8 CDK11B CTNNB1 PRKCH SLTM RPS11 SRSF7 SPATA13 GPHN SYNPO PUF60 MPHOSPH8 CACNB2 GIT1 MYL6 LRRC7 RNMT PSMC2 SRSF5 F8A1 STK39 GJA1 ELAVL4 PAXIP1 CASK AJM1 THBS1 ANK1 SCAI AGK PITPNM3 ZNF687 MED20 MED30 RPL17-C18orf32 CDC73 AHDC1 RPL24 MAGED1 ZDHHC17 PRKAR1A CEP170 LSAMP UQCC2 PRKACB SAMM50 H2AC4 SEPTIN9 DNM1L RACK1 SEPTIN11 SH2D5 RPS20 KCNQ3 FYTTD1 RPL36A RPS17 EPRS1 DMXL2 A2M P4HB NCKAP1 CKB ZNF536 C2CD2L CORO1C VIM BCAN RIN1 CHTOP IRS2 ITPR1 GOT2 TNIK DPF3 DAO SF3B1 SYT1 SMARCC2 HSPA12A MYO1C SCAF4 GART CLDN11 ANKRD63 AQP4 IQSEC3 PKP1 VGF NECAB2 USP11 DDX39B EIF4E2 H2BC18 RPS7 DGKD ZBTB4 PSMD3 PPP1CA MARK4 AGAP2 NOP58 RPLP0 NDUFA8 SEPTIN4 NFAT5 PALM2AKAP2 SIK3 PDE2A COL1A1 RPS18 KHDRBS3 HECW1 KCNJ3 SIPA1L1 CAND1 PNPLA7 FXR2 PPP3R1 UBE3B NSF CUL9 YWHAE SRSF3 RPS29 GPR162 ARHGEF9 UBR4 TRIM66 MAP1B WDR7 MRPS2 WDR82 ZMYND11 CSNK2A2 CTTNBP2 SRRT HOMER1 PPP3CB FOXP1 ARHGAP23 SYNGR3 MRPS22 PRDX2 CCDC9 TRIM11 GRN ADCY5 ELP1 ERP44 SHB CALR RIC8A SMARCA2 HCN1 SLC25A23 MEN1 CDKL5 ACTN1 NUCLEOLIN RBBP4 CTNNA2 SNRNP200 NWD2 PPFIA3 CTR9 OGDH PAICS ABLIM3 PLCG1 SEH1L PPP1R16B HP1BP3 PHKA2 MYH10 SRSF2 SAP18 TMCC2 DLG2 HTT NEDD4L GJB6 ARPC2 KLHDC4 RFX3 SND1 CBX6 DLGAP2 CLPB KCNV1 MED19 H4C5 SEC13 MYH9 CACNA1A MAPK1 H2BC26 WDR5 ATP6V1C1 RPS27A PNN XPO1 POLR2E LIN7C EIF4B PGK1 HK1 CCT7 ACADSB SF3B3 GNL2 MED11 KPNB1 UBAC2 FBLL1 MED12 RPS10 WASF3 UBTF MYO9A IMMT NHSL2 FKBP15 CDK9 SDHA ANK3 CAV1 ACO2 DNAJC3 PANX2 DNAJA2 MED13 CBX3 HSPD1 GAP43 SMARCA4 KARS1 KALRN ZNRD2 DDX21 AKR1B1 YWHAZ PKP4 OXCT1 CENPV DNAJA1

Column: 44320_2025_96_MOESM6_ESM.xlsx-STR_HIPs-HD_GeM_Status-Gene_Symbol
Genes (165): CALCOCO1 VGF SEH1L PLCG1 INPP4A PRKCH FBXL16 DLGAP4 SUPT16H PPP1R21 CARS1 DAP3 PGS1 FMR1 SPEG SHB PNN TOMM70 NDE1 CBX6 PLD1 CDKL5 GPRASP1 NDUFV1 NDUFA5 STRN FLII MAP4K4 GPI SMARCA5 SRRM2 CTIF GLYR1 TJP1 RASGRP2 KCNQ3 NWD2 HECW1 CENPV RPH3A SH2B1 NDUFS8 MPRIP TRIM46 MED19 U2AF2 CCAR2 AP3M2 DGKB LRRC24 STX1B NDUFAF4 DYNC1LI1 MTCL2 NOP58 NOS1 PSMD3 CHD2 DCAF10 PTPMT1 NDUFS1 TRIM9 PRDX5 AGK MRPS7 LRCH2 PFKL TBC1D17 PTK2B GNB5 MYCBP2 PUF60 CACNB4 CYLD PTN SPATA2L DYNC1H1 CACNA1B TASOR PCBP1 RPS29 GIGYF2 WDR37 PDK3 DOCK2 PRKAR1B GNB2 TOP1 KCNQ5 SF3B3 PELP1 TENM1 BTBD17 ANXA2 CACNA1A WDR59 PDHX UBAP2L CACNB3 RIN1 ANKRD63 ZNF536 DGKE RBBP5 PRPS1 ELMO1 ELAVL4 TUBB2A PHKA2 COPA RIC8A NDUFAF3 HK1 RGS9 CACNA2D1 NDUFA9 STIM1 ELP3 CTTNBP2 USP11 PRKCB ADGRL1 ATP1A1 HNRNPD CTTN MAP3K5 MAP6D1 TRAF3 MRPS2 PRKAR2B NGEF MACF1 LRPPRC MAST3 BCR OPA1 RGS7BP ACO2 SRSF10 RELN TUBB3 PEG3 DGKI ATP9A PLP1 EPB41L2 MED27 MIF PHKG2 MYO1C DHX15 PAGR1 FBXO41 RAPGEF2 NECAB2 CORO1C CACNA1E MRPS22 SH2D5 OTUD4 RIMS2 PPP1R35 CPNE5 CACNB1 EIF4E2

Column: 44320_2025_96_MOESM7_ESM.xlsx-Overall_results-Human_Gene
Genes (5): MED27 CHD2 MED15 SMARCA5 ELP3
